Gene lists read by software from the paper's tables and supplementary files (Rummagene). Names were converted to human gene symbols, whatever the organism studied; row order is not kept.

Genes (12): BBS5, C10orf120, C2orf92, CFAP299, DHX16, MCTP1, PACRG, PLAC8L1, PPP1R36, PPP3CC, SPAG16, ZFAND4
Column: 13148_2021_Article_1144.nxml--Gene
Caption: Four of 13 CTR-CZ differentially expressed genes (C**2**)  DMRs relevance in CTR-CZ differentially expressed genesBBS5C2orf92C10orf120CFAP299DHX16MCTP1PACRGPLAC8L1PPP3CCPPP1R36SPAG16TCP10L2ZFAND4

Genes (88): ABLIM3, ACP6, ADGRE1, AFF4, ALK, ANO2, ANO3, AP1S3, BACH2, BBS5, BEND6, BMPR2, C10orf120, C2orf92, CACNG2, CAMSAP2, CCNB1IP1, CDH4, CDIN1, CEL, CFAP299, CHRM3, CNTNAP3B, CPA4, CPNE4, CSMD1, CYP24A1, CYP27C1, DHX16, DPP10, DRD3, EFNA5, EGFLAM, FAM171A1, GABRG3, GRIA1, HNF4G, IGF2BP3, IL12RB1, KCNH8, KCNN2, KIAA1217, LRMDA, MAPRE2, MCTP1, MDC1, MECOM, MPPED2, MTCL1, NCAM2, NCOA1, NOS1, NR1I3, NRG3, PACRG, PITPNC1, PITPNM3, PLAC8L1, PLCB1, PPP3CC, PRR5L, PTPRK, RGPD1, RNF6, RPS6KA5, RUNX1T1, SAMD12, SEMA3D, SERPINI2, SHTN1, SLC1A7, SLC22A2, SLC26A7, SORCS1, SPAG16, SPINK13, ST6GALNAC3, TAFA1, TDRD3, TMEM132D, TPO, TRMT11, TXNRD1, UTS2B, ZFAND4, ZNF253, ZNF385B, ZNF609
Column: 13148_2021_1144_MOESM1_ESM.xlsx-Table_S9_271_DMR_annotations-Unnamed_5
Caption: from patients with obstructive azoospermia (CTR, n = 24) and cryptozoospermia (CZ, n = **1**)  Additional file 1. Table S1: Clinical parameters. Table S2: Primers for generating amplicons for targeted bisulfite-sequencing. Table S3: MEST, H19, XIST and DDX4 methylation values obtained by DBS for the testicular sperm samples. Table S4: WGBS statistics. Quality control parameters were based on QualiMap and MethylDackel reports. Table S5: WGBS methylation values for the 50 imprinting controls regions. Table S6: High-confidence TGC unmethylated regions. Table S7: High-confidence TGC low-methylated regions. Table S8: WGBS methylation values for the 1329 DMRs. Table S9: Annotations for the 271 CTR-CZ DMRs. Table S10: DMR-associated genes. Table S11: Differentially expressed DMR-associated genes using tradeSeq. Table S12: Differentially expressed DMR-associated genes using MAST

Genes (10): BMPR2, C10orf120, C2orf92, CPA4, MTCL1, PLG, PPP1R36, PPP3CC, RGPD1, TPO
Column: 13148_2021_1144_MOESM1_ESM.xlsx-Table_S9_271_DMR_annotations-Unnamed_8

Genes (102): ABLIM3, ACP6, ADGRE1, AFAP1L1, AFF4, ALK, ANO2, ANO3, AP1S3, BACH2, BBS5, BEND6, BMPR2, C10orf120, C2orf92, CACNG2, CAMSAP2, CCNB1IP1, CDH4, CDIN1, CEL, CFAP299, CHRM3, CNTNAP3B, CPA4, CPNE4, CSMD1, CYP24A1, CYP27C1, DHX16, DPP10, DRD3, DST, EFNA5, EGFLAM, FAM171A1, GABRG3, GNA15, GRIA1, HNF4G, IGF2BP3, IL12RB1, KCNC1, KCNH8, KCNN2, KIAA1217, LRMDA, MAPRE2, MCTP1, MDC1, MECOM, MPPED2, MTCL1, NCAM2, NCOA1, NKAIN2, NLRP2, NLRP7, NOS1, NR1I3, NRG3, PACRG, PELI1, PITPNC1, PITPNM3, PLAC8L1, PLCB1, PLG, PPP1R36, PPP3CC, PRR5L, PTPRK, RBMS3, RGPD1, RNF6, RPS6KA5, RUNX1T1, SAMD12, SEMA3D, SERGEF, SERPINI2, SHTN1, SLC1A7, SLC22A2, SLC26A7, SORCS1, SPAG16, SPINK13, ST6GALNAC3, TAFA1, TDRD3, TMEM132D, TNC, TPO, TRMT11, TXNRD1, UTS2B, VIPR2, ZFAND4, ZNF253, ZNF385B, ZNF609
Column: 13148_2021_1144_MOESM1_ESM.xlsx-Table_S10_132_genes-Table_S10_DMR-associated_genes; 13148_2021_1144_MOESM1_ESM.xlsx-Table_S10_132_genes-Unnamed_1

Genes (1887): AARSD1, ABCB1, ABHD1, ABHD16A, ACADM, ACADS, ACAT1, ACBD6, ACOT13, ACR, ACRBP, ACRV1, ACSL6, ACTL6A, ACTL7B, ACTL9, ACTN2, ACTN4, ACTR6, ACTRT2, ACTRT3, ACYP1, ADAD1, ADAD2, ADAM18, ADAM30, ADAM32, ADD3, ADGB, ADIG, ADIPOR2, ADIRF, AFG1L, AGBL2, AGGF1, AHCTF1, AHRR, AHSA1, AIMP1, AIMP2, AK2, AK9, AKAP17A, AKAP19, AKAP3, AKAP6, AKTIP, ALDH1A2, ALDH9A1, ALG14, ALG8, ALLC, AMD1, AMN1, ANAPC10, ANKLE2, ANKRD12, ANKRD18B, ANKRD20A1, ANKRD26, ANKRD30A, ANKRD36, ANKRD36B, ANKRD36C, ANKRD42, ANKRD54, ANKRD55, ANKRD7, ANKRD9, ANKS1B, ANO5, AP1M2, AP2B1, AP4S1, APH1B, APOC1, APOD, APOE, APOM, AQP5, AREG, ARFGAP3, ARFIP1, ARHGAP15, ARHGAP9, ARHGEF10L, ARID4B, ARIH2, ARL1, ARL13B, ARL14EP, ARL2BP, ARL3, ARL6, ARL6IP1, ARMC3, ARMH2, ARPC1A, ARRDC5, ART3, ARV1, ASAP2, ASF1B, ASGR1, ASRGL1, ATAD2, ATF7IP2, ATG10, ATG3, ATG4D, ATL1, ATP23, ATP5F1B, ATP5IF1, ATP5MG, ATP5PB, ATP5PO, ATP6AP1, ATP6V0C, ATP6V0D1, ATP6V1B2, ATP6V1G1, ATP6V1H, ATRAID, AUNIP, AUP1, AURKC, AXDND1, B2M, B3GALT4, B9D1, BAG2, BANF2, BAZ1A, BAZ2B, BBIP1, BBOF1, BBS4, BBS5, BBS9, BCAP29, BCAP31, BCAS2, BCL10, BEAN1, BECN1, BEND2, BEX2, BLZF1, BMERB1, BOD1, BOD1L1, BPIFA3, BRCA1, BRD7, BRD8, BRDT, BSCL2, BST2, BTBD10, BTBD16, BTD, BUD31, BZW1, C10orf120, C10orf62, C11orf65, C11orf71, C11orf96, C11orf97, C11orf98, C12orf56, C12orf60, C12orf71, C14orf39, C15orf61, C16orf46, C16orf82, C16orf86, C16orf95, C18orf21, C19orf18, C1D, C1S, C1orf105, C1orf185, C1orf50, C1orf52, C1orf54, C1orf56, C1orf87, C1orf94, C20orf173, C22orf15, C22orf23, C22orf42, C2orf81, C2orf92, C3orf62, C5orf15, C5orf47, C5orf52, C5orf58, C5orf63, C6orf163, C8orf74, C9orf153, CAB39L, CABCOCO1, CABS1, CACYBP, CAGE1, CALCOCO2, CALHM6, CALR3, CAMK4, CAMKMT, CAMLG, CAND1, CAPNS1, CAPSL, CAPZA1, CAPZA3, CARD19, CATSPER2, CATSPER4, CATSPERD, CATSPERE, CATSPERT, CATSPERZ, CAVIN3, CBX1, CBX5, CBX7, CBY2, CC2D2B, CCDC110, CCDC121, CCDC14, CCDC146, CCDC15, CCDC170, CCDC171, CCDC181, CCDC184, CCDC186, CCDC191, CCDC196, CCDC200, CCDC30, CCDC34, CCDC38, CCDC39, CCDC42, CCDC47, CCDC54, CCDC59, CCDC62, CCDC70, CCDC74B, CCDC81, CCDC83, CCDC88A, CCDC89, CCDC90B, CCER1, CCIN, CCN1, CCN6, CCNA1, CCNB1, CCNB2, CCNE2, CCNH, CCP110, CCT2, CCT3, CCT4, CCT5, CCT6B, CCT7, CD302, CD46, CD47, CD59, CD74, CDC20, CDC27, CDC37L1, CDC5L, CDC6, CDCA2, CDCA8, CDIPT, CDK1, CDK19, CDK5RAP3, CDKL2, CDKN1B, CDKN2D, CDKN3, CDRT15, CDRT15L2, CEBPD, CEBPZ, CENPH, CENPS, CEP126, CEP162, CEP19, CEP41, CEP43, CEP55, CEP63, CEP70, CEP78, CEP97, CETN1, CETN3, CFAP107, CFAP126, CFAP141, CFAP161, CFAP206, CFAP210, CFAP263, CFAP276, CFAP298, CFAP299, CFAP300, CFAP36, CFAP43, CFAP46, CFAP52, CFAP53, CFAP90, CFAP92, CFAP95, CFAP97D1, CFD, CFDP1, CGRRF1, CHAC2, CHAF1A, CHCHD1, CHCHD5, CHCHD6, CHCT1, CHD9, CHGA, CHIC2, CHKA, CHMP5, CHST1, CHST13, CHURC1, CIB4, CIBAR1, CILP2, CIMAP1C, CIMAP3, CIMIP1, CIMIP2A, CIMIP4, CIMIP6, CINP, CIRSR, CISD1, CIT, CITED4, CKAP2, CKLF, CKLF-CMTM1, CKS2, CLDN12, CLDND1, CLDND2, CLGN, CLHC1, CLK3, CLSPN, CLTB, CLU, CLXN, CMTM2, CNIH2, CNIH4, CNTD1, CNTRL, COA4, COCH, COL1A2, COL20A1, COL6A1, COL6A2, COMMD1, COMMD8, COPB2, COPRS, COPS2, COPS3, COPS4, COPS5, COQ10B, COX11, COX6A1, COX6C, COX7A2, COX7B2, COX7C, COXFA4L3, CPSF3, CPT2, CPVL, CRBN, CREM, CRISP2, CRY1, CRYZL1, CSNK1A1, CSNK2A2IP, CSRP2, CST8, CSTF2T, CSTPP1, CT47A1, CT47A10, CT47A11, CT47A7, CT47B1, CTDSPL2, CWC15, CXADR, CXCL14, CYB5D2, CYBA, CYCS, CYLC2, CYP1B1, CYP51A1, DACH1, DAD1, DAP3, DAW1, DAXX, DAZAP1, DAZL, DBF4, DBI, DCAF11, DCAF13, DCAF5, DCAF7, DCDC2, DCN, DCTN5, DDI1, DDOST, DDT, DDX1, DDX19B, DDX24, DDX25, DDX39A, DDX4, DECR1, DEGS1, DENND2D, DEPDC7, DERL1, DHFR, DHRS11, DHRS4, DHRS4L2, DHRS7B, DHX16, DHX58, DIABLO, DIO2, DKKL1, DLGAP2, DLGAP3, DLGAP5, DLK1, DMRTC2, DNAAF1, DNAAF11, DNAAF3, DNAAF4, DNAAF8, DNAH6, DNAI1, DNAI4, DNAI7, DNAJA1, DNAJA2, DNAJB11, DNAJB13, DNAJB7, DNAJB8, DNAJB9, DNAJC1, DNAJC10, DNAJC15, DNAJC2, DNAJC21, DNAJC27, DNAJC5B, DNAJC7, DNAL1, DNALI1, DNTTIP1, DOCK8, DPCD, DPEP1, DPEP3, DPH1, DPH7, DPM1, DPY19L2, DPY30, DRC1, DRC10, DRC2, DRC3, DRC4, DRC7, DRG1, DSN1, DTL, DUS3L, DUSP1, DUT, DXO, DYDC1, DYNC1LI1, DYNC2I1, DYNC2LI1, DYNLRB2, DYNLT1, DYNLT2, DYNLT2B, DYRK3, DZIP3, EAPP, EEF1AKMT2, EEF1AKMT4, EEF1E1, EEIG1, EFCAB10, EFCAB11, EFCAB13, EFCAB5, EFCAB9, EFEMP2, EFHC1, EGR1, EID3, EIF1AD, EIF1B, EIF2B3, EIF2D, EIF2S1, EIF2S2, EIF3D, EIF3E, EIF3H, EIF3M, EIF4A1, EIF5, EIF5A, ELAPOR1, EMC2, EMC3, EMC7, EMD, ENG, ENKUR, ENTHD1, EPB41L2, EQTN, ERCC8, ERFE, ERG28, ERH, ERICH2, ERLEC1, ERLIN1, ERLN, ERO1B, ESCO2, ESD, ESF1, ETFRF1, ETNK1, EVA1A, EXD1, EXOC5, EXOSC7, EXOSC8, EXOSC9, EXT2, EZH2, F12, FAAH, FAAP24, FABP5, FAM114A2, FAM162A, FAM170B, FAM174A, FAM181A, FAM184A, FAM186B, FAM204A, FAM209A, FAM209B, FAM216A, FAM227B, FAM228A, FAM24A, FAM3B, FAM50A, FAM9C, FANCL, FANK1, FAR2, FARS2, FARSB, FASTKD1, FASTKD4, FBLN2, FBN2, FBXL5, FBXO15, FBXO25, FBXO3, FBXO36, FBXO39, FBXO5, FBXW10, FBXW12, FDFT1, FGA, FGF12, FHIP1B, FHL2, FHL5, FIRRM, FKBP4, FLACC1, FLII, FMC1, FMR1NB, FNDC11, FNDC3A, FNDC8, FNTA, FOS, FOSB, FOXJ1, FUCA1, FUT8, FXYD6, FYTTD1, G0S2, GAA, GADD45B, GADD45G, GAGE12F, GAGE13, GALNT15, GALNT3, GAPDHS, GARIN3, GARIN4, GARIN6, GATAD2B, GDE1, GEMIN6, GET1, GFPT1, GFRA2, GGN, GGNBP2, GGTLC1, GGTLC2, GIN1, GK2, GK3, GKAP1, GLB1L, GLIPR1, GLIPR1L1, GLIPR1L2, GLRX3, GLRX5, GLT6D1, GLT8D1, GMCL1, GMEB2, GMNN, GMPS, GNG11, GNG5, GNPNAT1, GOLGA4, GOLGA6L1, GOLGA7, GOLGA8G, GOLT1B, GOPC, GOT1, GOT1L1, GPAT2, GPC2, GPHRA, GPN3, GPR135, GPR18, GPR39, GPX3, GRAMD1C, GRIN2B, GRP, GSG1, GSN, GSTA1, GSTM5, GSTO2, GSTP1, GSTT4, GTF2A1, GTF2A1L, GTF2A2, GTF2H1, GTF2H2C, GTF2H5, GTPBP8, GTSF1L, GYG1, H1-10, H1-2, H1-8, H2AB3, H2AJ, H2BW2, H3-5, H4C3, HACD3, HACL1, HADHA, HADHB, HAGH, HAUS1, HAX1, HCFC2, HDGFL1, HDIP1, HEMGN, HENMT1, HESX1, HGFAC, HIF1A, HIGD2B, HINT1, HIPK4, HJURP, HLA-B, HLA-DPA1, HLA-DPB1, HLA-DQB1, HLA-DRA, HLA-DRB1, HLA-DRB5, HLA-E, HLTF, HMGA2, HMGB2, HMMR, HNRNPA2B1, HNRNPA3, HNRNPAB, HNRNPC, HNRNPF, HNRNPH3, HNRNPK, HOATZ, HOOK1, HORMAD1, HOXB5, HOXD8, HPRT1, HPSE, HS3ST3B1, HSBP1, HSF5, HSP90AA1, HSP90B1, HSPA12A, HSPA14, HSPA2, HSPA4, HSPB9, HSPBAP1, HVCN1, HYCC1, IDH1, IER2, IFI35, IFIT5, IFITM2, IFITM3, IFNAR1, IFT122, IFT27, IFT38, IFT43, IFT56, IFT70A, IFT74, IFT81, IFT88, IFTAP, IGFBP2, IGFBP4, IGFBP6, IGFBP7, IGHMBP2, IGLL1, IHO1, IK, IL13, IL17D, IL4I1, ILF2, IMMP1L, IMPA1, INA, INO80C, INSL3, INTS11, IPO4, IQCF3, IQCH, IQCK, IQGAP2, IQSEC3, IQUB, IRF2BPL, IRGC, ISG15, ITFG1, ITGAE, ITGB3BP, ITM2B, ITSN2, IVNS1ABP, IZUMO2, IZUMO3, JADE3, JHY, JKAMP, JMJD1C, JUN, JUNB, KANK3, KASH5, KATNAL2, KATNB1, KBTBD3, KCNG1, KCNRG, KCNU1, KCTD19, KDM4D, KHDC1L, KHDRBS3, KIAA0586, KIF18A, KIF1A, KIF20B, KIF3A, KIF5B, KIF6, KIF9, KIZ, KLF4, KLHDC3, KLHDC9, KLHL11, KLHL36, KLK11, KNL1, KNSTRN, KPNA2, KPNA5, KRABD1, KRR1, KRT17, KRT23, KRT72, KRTCAP2, KTN1, KYNU, LACTB2, LAMP3, LAP3, LAPTM4A, LARP1B, LARP6, LBHD1, LCA5L, LCMT1, LDHA, LDHAL6A, LDHC, LEKR1, LEPROTL1, LGALS1, LGMN, LHX4, LIN7A, LLPH, LMAN2, LMNA, LNP1, LNPK, LOC102723451, LOC102724594, LPGAT1, LRR1, LRRC23, LRRC24, LRRC34, LRRC46, LRRC71, LRRC73, LRRCC1, LRRIQ1, LRRIQ3, LRTM3, LRWD1, LSM3, LTBP4, LURAP1, LY6K, LYAR, LYPD5, LYZL1, LYZL2, LYZL4, LYZL6, LZIC, LZTFL1, M6PR, MACO1, MAEL, MAF1, MAGI1, MAJIN, MALL, MAN1A1, MANF, MAPK13, MARCHF10, MARCHF11, MARCHF3, MATK, MATR3, MBD1, MCM4, MCM6, MCM7, MCTP1, MDH1B, MDH2, MED19, MED21, MED25, MED7, MEIG1, MEIOB, MEIOC, MEST, METAP2, METTL18, METTL23, MFSD6L, MGAT4D, MGP, MICU2, MIEN1, MIS18A, MISFA, MKKS, MKRN1, MLLT10, MMADHC, MMP20, MMP24OS, MNS1, MOBP, MOK, MORF4L1, MORN5, MOS, MPC1, MPLKIP, MPST, MRM3, MROH8, MRPL11, MRPL14, MRPL19, MRPL22, MRPL3, MRPL33, MRPL36, MRPL39, MRPL42, MRPL43, MRPL46, MRPL47, MRPL51, MRPL54, MRPL9, MRPS11, MRPS14, MRPS15, MRPS22, MRPS24, MRPS33, MRPS6, MRPS9, MRRF, MS4A13, MT-ND3, MT1X, MT2A, MTA1, MTCH2, MTFR2, MTHFD2, MTMR6, MTNAP1, MTX2, MYBL1, MYCBPAP, MYG1, MYL11, MYL4, MYL9, NAA15, NAA16, NAA20, NAA35, NACA2, NAGK, NALF1, NAPA, NAPB, NAPRT, NASP, NBL1, NBPF1, NBPF12, NBPF20, NCDN, NCSTN, NDC80, NDN, NDUFA12, NDUFA6, NDUFA8, NDUFAB1, NDUFAF1, NDUFAF2, NDUFAF3, NDUFAF7, NDUFB3, NDUFB4, NDUFB5, NDUFC1, NDUFC2, NDUFS3, NDUFS6, NDUFV2, NECTIN2, NEFM, NEK2, NELL1, NFE2L2, NFKBIA, NFU1, NGLY1, NIPBL, NKAPL, NKIRAS1, NKTR, NMB, NMBR, NME1-NME2, NME2, NME5, NME8, NMRK1, NOA1, NOL7, NOL8, NOSIP, NOTCH2NLA, NPDC1, NPHP1, NPM1, NR2C1, NR2F2, NRIP3, NSA2, NSMCE1, NSMCE2, NT5C3B, NTPCR, NUB1, NUCLEOLIN, NUDT16, NUDT21, NUDT4, NUDT6, NUF2, NUMB, NUP54, NUP88, NUPR2, NXN, OBSL1, OCIAD1, ODAD2, ODAD3, ODAD4, ODF4, OGFOD1, OLA1, OLAH, OOEP, OPA3, OPN5, ORC2, ORC4, ORC6, ORMDL1, ORMDL2, OSCP1, OSR2, OTUB2, OVCA2, OVOL1, OXCT1, OXLD1, OXSM, P4HA2, PA2G4, PAAF1, PABPC1, PABPC3, PACRG, PACRGL, PAGE1, PAGE4, PAIP1, PAIP2B, PALLD, PALMD, PANK2, PAPOLA, PARL, PAX3, PBK, PCDH17, PCDHB14, PCDHB5, PCDHB7, PCGF6, PCID2, PCK2, PCM1, PCNA, PCP2, PCSK1N, PCSK2, PCYT1A, PDHA2, PDIA3, PDIA4, PDS5A, PDXK, PDZD9, PEBP4, PEG10, PEMT, PENK, PERM1, PEX7, PFDN4, PFDN6, PFKM, PFKP, PFN4, PGAM2, PGK2, PGM3, PHF11, PHOSPHO1, PHOSPHO2, PHTF1, PHYH, PIBF1, PIERCE1, PIERCE2, PIGF, PIGP, PIH1D2, PIK3C2G, PIK3R3, PINX1, PIP5K1B, PIWIL1, PKD2L2, PKHD1, PKIG, PKMYT1, PKNOX1, PLA2G6, PLAAT1, PLAAT3, PLAAT5, PLAC9, PLD6, PLEKHO1, PLIN5, PLK1, PLS3, PMPCB, PNISR, PNN, PNPLA8, POLL, POLR1H, POLR2H, POMP, POMZP3, PON3, POT1, PPA1, PPA2, PPFIBP2, PPHLN1, PPIE, PPIL3, PPIL6, PPP1CC, PPP1R15A, PPP1R1C, PPP1R2, PPP1R2B, PPP1R36, PPP1R42, PPP1R7, PPP2R1B, PPP2R3C, PPP2R5E, PPP3CC, PPP3R2, PPP4R2, PPP4R3A, PPP6C, PRCP, PRDM9, PRDX2, PRH1, PRIM1, PRKACG, PRKAR1A, PRPF38A, PRPF40B, PRPH, PRPS1L1, PRPS2, PRR29, PRRC2C, PRRX1, PRSS37, PRSS50, PRSS54, PRSS58, PSENEN, PSIP1, PSMA1, PSMA3, PSMA4, PSMA8, PSMB1, PSMB2, PSMB3, PSMB6, PSMB7, PSMC2, PSMC3, PSMC3IP, PSMD1, PSMD10, PSMD11, PSMD14, PSMD2, PSMD4, PSMD7, PSME3IP1, PSMG1, PSMG2, PTAR1, PTBP2, PTGES3L-AARSD1, PTMS, PTP4A1, PTPRN2, PTRHD1, PTTG1, PXDNL, PXYLP1, RAB11A, RAB28, RAB32, RAB41, RABEP1, RABGAP1L, RABL3, RAD21L1, RAD23A, RAD51AP2, RAD51C, RAD9B, RAE1, RALA, RAN, RAP1B, RARRES2, RB1CC1, RBAK-RBAKDN, RBM14-RBM4, RBM25, RBM39, RBM46, RBM8A, RBP1, RBP7, REC114, REDIC1, REEP3, REEP5, REG4, REXO2, REXO5, RFC4, RFESD, RFX2, RFX4, RHEB, RHOB, RIBC2, RIN3, RIOK3, RLIG1, RMDN1, RNF103, RNF113B, RNF114, RNF115, RNF125, RNF126, RNF133, RNF151, RNF167, RNF20, RNFT1, ROPN1, ROPN1B, ROPN1L, RPF2, RPGRIP1, RPL10L, RPL21, RPL22L1, RPL26L1, RPL36A, RPL36AL, RPL39L, RPN2, RPP30, RPS26, RPUSD3, RRAGD, RRM1, RSBN1L, RSPH1, RSPH6A, RSPH9, RSPRY1, RSRC2, RTCA, RTF1, RTN3, RTN4, RTRAF, RUMY4, RUVBL1, RWDD2A, S100A13, S100A4, S100A6, SAC3D1, SACK1D, SAMM50, SAP18, SAYSD1, SBDS, SCAPER, SCARB1, SCCPDH, SCG5, SCP2D1, SDHA, SDHAF1, SDHB, SEC11C, SEC63, SELENOF, SELENOP, SELENOS, SEM1, SENP1, SENP2, SEPTIN12, SEPTIN7, SERBP1, SERF1A, SERF1B, SERF2, SERPINB6, SERPINF1, SERPING1, SETD4, SF3A3, SF3B2, SF3B6, SFMBT1, SFPQ, SFR1, SGK1, SGO1, SGO2, SGPL1, SH3KBP1, SH3RF2, SHCBP1L, SHMT1, SIGLECL1, SIRAL1, SKIC8, SLBP, SLC12A6, SLC15A4, SLC1A2, SLC1A5, SLC22A16, SLC24A5, SLC25A28, SLC25A31, SLC25A35, SLC26A8, SLC27A5, SLC2A14, SLC2A5, SLC31A1, SLC35E4, SLC49A3, SLC4A1AP, SLC51B, SLC5A2, SLC6A16, SLC9B1, SLCO3A1, SLCO6A1, SLF1, SLIRP, SLU7, SMC1B, SMC2, SMC3, SMC4, SMC6, SMCP, SMDT1, SMIM14, SMIM19, SMIM22, SMIM23, SMOC2, SNAPC1, SNCA, SNRNP27, SNRNP40, SNRPA1, SNRPB2, SNRPC, SNRPD1, SNTG1, SNU13, SNUPN, SNW1, SNX14, SNX6, SOBP, SOD1, SOD3, SOHLH2, SON, SOS2, SOX4, SOX5, SPA17, SPACA1, SPACA3, SPACA4, SPACA7, SPACDR, SPAG16, SPAG5, SPAG6, SPAG8, SPANXC, SPANXN3, SPARC, SPATA12, SPATA16, SPATA17, SPATA22, SPATA3, SPATA31F3, SPATA4, SPATA46, SPATA9, SPATS1, SPDL1, SPDYA, SPEM2, SPESP1, SPINK2, SPINT2, SPMAP1, SPMIP10, SPMIP11, SPMIP2, SPMIP5, SPMIP6, SPMIP9, SPO11, SPOCK1, SPPL2B, SPRTN, SPRYD7, SPZ1, SQLE, SREK1, SREK1IP1, SRM, SRPK1, SRRM2, SRRT, SRSF10, SRSF5, SRSF7, SSBP1, SSH2, SSMEM1, SSNA1, SSR2, SSX1, SSX3, STAM2, STAMBPL1, STAR, STARD3NL, STK17A, STK25, STK31, STK33, STK38, STPG3, STPG4, STRAP, STRBP, STX18, STYXL1, SUCLG1, SUGT1, SUMO1, SUN5, SUPT20H, SUZ12, SYCE1, SYCE3, SYCP1, SYCP2, SYCP3, SYNGR2, SYNGR4, SYNJ2BP, SYNJ2BP-COX16, SYPL1, TAF10, TAF12, TAGLN, TAOK3, TAPT1, TASOR, TAX1BP1, TBC1D12, TBK1, TBL2, TBP, TBPL1, TCEAL3, TCF25, TCFL5, TCP10L, TCTN1, TDRD10, TDRD9, TEKT1, TEKT2, TEKT3, TERB2, TERF2IP, TEX101, TEX12, TEX15, TEX19, TEX26, TEX264, TEX30, TEX38, TEX46, TEX47, TEX51, TEX53, TEX54, TEX55, TFAP2B, TGS1, THAP6, THAP7, THOC1, THOC3, THOC7, THUMPD3, TIMM10, TIMM23, TIMM9, TIMP3, TIPIN, TKTL2, TLCD3B, TLK2, TM2D1, TMBIM4, TMCO2, TMCO5A, TMEM116, TMEM126A, TMEM190, TMEM202, TMEM220, TMEM225B, TMEM232, TMEM247, TMEM259, TMEM270, TMEM50A, TMEM50B, TMEM52, TMEM59, TMEM70, TMEM89, TMEM9B, TMF1, TMIGD3, TNFAIP6, TNP1, TNP2, TOMM20, TOMM5, TOMM6, TOMM7, TOP2A, TOR1B, TP53I13, TP53I3, TP53RK, TP53TG3B, TP53TG3C, TPD52L3, TPM2, TPR, TPRKB, TPTE, TRA2B, TRAFD1, TRAPPC12, TRAPPC3, TRAPPC5, TRIM13, TRIM37, TRIM6, TRIM61, TRIM69, TRIP11, TRMO, TRMT1L, TRMT6, TRPT1, TSBP1, TSG101, TSGA10, TSGA10IP, TSLP, TSPAN1, TSPAN16, TSPO, TSPYL2, TSSK1B, TSSK2, TSSK6, TSTD1, TTC12, TTC19, TTC23L, TTC27, TTC29, TTC3, TTC33, TTC39C, TTC9C, TTI2, TTK, TUBA3C, TUBA3D, TUBA3E, TUBB, TUBB2A, TUBB4B, TUBB8, TUBE1, TUBG1, TUFM, TULP2, TUSC1, TUSC3, TVP23C, TXNDC9, TYMS, TYSND1, U2AF1, UAP1, UBA2, UBE2B, UBE2L3, UBE2L5, UBE2M, UBE2T, UBE2U, UBL4B, UBLCP1, UBXN10, UBXN4, UCHL3, UFSP2, UGT3A1, UIMC1, UNC13C, UNC45A, UNC50, UPF3A, UQCR10, UQCRB, UQCRC1, URGCP-MRPS24, USP1, USP16, USP44, USP8, UTP11, UTP18, VAMP8, VBP1, VCX3A, VDAC2, VDAC3, VPS35, VPS52, VRK1, WARS1, WBP11, WDR19, WDR27, WDR33, WDR53, WDR54, WDR76, WDR83OS, WDR88, WFDC3, WIPI2, XKR9, XRCC4, XRCC5, XRCC6, XRN2, XYLT2, YBEY, YBX3, YEATS4, YIPF2, YPEL1, YTHDF2, YWHAH, YY1, YY1AP1, ZBED6, ZBTB32, ZBTB48, ZC2HC1C, ZC3H11A, ZC3H13, ZCCHC7, ZCRB1, ZCWPW1, ZCWPW2, ZDHHC14, ZDHHC24, ZFAND6, ZFP36, ZFP36L2, ZFP91, ZMYM5, ZMYND10, ZMYND12, ZMYND15, ZNF143, ZNF165, ZNF175, ZNF207, ZNF233, ZNF277, ZNF410, ZNF438, ZNF444, ZNF473, ZNF485, ZNF580, ZNF596, ZNF683, ZNF689, ZNF738, ZNF800, ZNF829, ZNF846, ZNG1A, ZNG1B, ZNG1E, ZNHIT1, ZNHIT3, ZP3, ZPBP, ZPBP2, ZSCAN29, ZSWIM2, ZWILCH
Column: 13148_2021_1144_MOESM1_ESM.xlsx-Table_S11_DEG_tradeSeq-Table_S11_Differentially_expressed_DMR-associated_genes_usig_tradeSeq

Genes (8): BBS5, C10orf120, C2orf92, PACRG, PLAC8L1, PPP1R36, PPP3CC, ZFAND4
Column: 13148_2021_1144_MOESM1_ESM.xlsx-Table_S12_MAST-Table_S12_Differentially_expressed_DMR-associated_genes_using_MAST

Paper: PMC8379757
